Paper: PMC5567921
Gene lists read by software from the paper's tables and supplementary files (Rummagene). Names were converted to human gene symbols, whatever the organism studied; row order is not kept.

Column: pgen.1006972.s004.xlsx-TS10_WC_AllAncestry-Unnamed_3
Caption: There are errors in some of the gene names in S7, S8, S9, **S10**  All SNPs that met significance for waist circumference adjusted for BMI in the all ancestry analyses for at least one of the approaches tested: Interaction, adjusted for physical activity, or jointly accounting for the main and interaction effects.(XLSX)  Click here for additional data file
Genes (47): DNAH10, HHIP, NCOA1, CCDC91, LRRC36, BCKDHB, MYO1F, MEF2C, RSPO3, FNDC3B, ADAMTSL3, SPAG17, LOXL1, KCNQ1, TBX15, TLE3, FGFR4, FBXW11, DNMT3A, ITGB8, GNA12, ZBTB38, CABLES1, ATP13A2, PEPD, MFAP2, MTMR11, LTBP1, NUCB2, NSD1, ZSCAN2, IRS1, NDUFS4, VEGFA, WNT2B, PTCH1, PRKG2, ITIH1, HLA-DRB1, TSEN15, VPS53, RYBP, TMEM38B, DNM3, NPPC, JAZF1, ZMIZ1

Column: pgen.1006972.s003.xlsx-TS9_WC_EURonly-Unnamed_3
Caption: There are errors in some of the gene names in S7, S8, **S9**  All SNPs that met significance for waist circumference adjusted for BMI in the European only analyses for at least one of the approaches tested: Interaction, adjusted for physical activity, or jointly accounting for the main and interaction effects.(XLSX)  Click here for additional data file
Genes (53): PTCH1, LIN28B, ZBTB38, HLA-DRB1, ADAMTSL3, CPA5, SPAG17, MYO1F, PRKG2, MTMR11, PEPD, CABLES1, DIS3L2, TRIP11, DNMT3A, ADAMTS3, ADAMTS9, ATAD5, ZSCAN2, CCDC91, LOXL1, FILIP1, HOXA11, LTBP1, CCDC92, HHIP, NKX2-6, ACAN, NPR3, RYBP, FGFR4, LEKR1, TBX15, MFAP2, NUCB2, MAP3K1, DNAH10, SERPINH1, FNDC3B, HACE1, RSPO3, NSD1, JAZF1, ZNF462, VPS53, MEF2C, DNM3, VEGFA, FBXW11, TMEM38B, ZMIZ1, ITGB8, AMZ1

Column: pgen.1006972.s002.xlsx-TS8_BMI_AllAncestry-Unnamed_3
Caption: There are errors in some of the gene names in S7, **S8**  All SNPs that met significance for BMI in the all ancestry analyses for at least one of the approaches tested: Interaction, adjusted for physical activity, or jointly accounting for the main and interaction effects.(XLSX)  Click here for additional data file
Genes (43): DNAJB4, CELF1, FBXL17, ZC3H4, KCTD15, RASA2, TMEM18, SLC39A8, FOXO3, CALCR, SBK1, HIP1, LRFN2, LINGO2, MMS22L, ZZZ3, GIPR, MAP2K5, ADCY3, STXBP6, FTO, FHIT, SEC16B, BDNF, MTCH2, PIK3R3, MRAS, SH2B1, GPR61, ATXN2L, ADCY9, GPRC5B, TFAP2B, CRTC1, HNF4G, BLTP3A, GNAT2, CADM2, MC4R, TNNI3K, TCF7L2, GNPDA2, ETV5

Column: pgen.1006972.s005.xlsx-TS11_WHRadjBMI_EURonly-Unnamed_3
Caption: There are errors in some of the gene names in S7, S8, S9, S10, **S11**  All SNPs that met significance for waist-to-hip ratio adjusted for BMI in the European only analyses for at least one of the approaches tested: Interaction, adjusted for physical activity, or jointly accounting for the main and interaction effects.(XLSX)  Click here for additional data file
Genes (37): CTRB2, GORAB, NKX2-6, CCDC92, PEPD, ADAMTS9, PBRM1, CMIP, MEIS1, KCNJ2, KLF13, BMP2, EYA2, EEF1G, LEKR1, UQCC1, ITIH1, RSPO3, CALCRL, GANAB, LY86, PLCE1, BAZ1B, CEBPA, HOXA11, PLXND1, ABCA1, NFE2L3, HOXC13, MSC, GDF5, ETAA1, PAPPA2, MAP3K1, VEGFA, ARHGEF28, LYPLAL1

Column: pgen.1006972.s006.xlsx-TS12_WHRadjBMI_All_Ances-Unnamed_3
Caption: errors in some of the gene names in S7, S8, S9, S10, S11 and **S12**  All SNPs that met significance for waist-to-hip ratio adjusted for BMI in the all ancestry analyses for at least one of the approaches tested: Interaction, adjusted for physical activity, or jointly accounting for the main and interaction effects.(XLSX)  Click here for additional data file
Genes (24): CMIP, NFE2L3, HOXA11, SNX10, LY86, NKX2-6, ARHGEF28, BTNL2, HLA-DRA, HOXC13, PPARG, PLCE1, PEPD, PLXND1, ABCA1, ETAA1, VEGFA, LYPLAL1, EEF1G, CALCRL, ANKRD55, KCNJ2, RSPO3, EYA1

Column: pgen.1006972.s001.xlsx-TS7_BMI_EURonly-Unnamed_3
Caption: There are errors in some of the gene names in **S7**  All SNPs that met significance for BMI in the European only analyses for at least one of the approaches tested: Interaction, adjusted for physical activity, or jointly accounting for the main and interaction effects.(XLSX)  Click here for additional data file
Genes (38): MAP2K5, ADCY3, FTO, DNAJB4, CRTC1, ETV5, ZZZ3, MTCH2, GPRC5B, KCTD15, LEMD2, ATXN2L, SEC16B, TFAP2B, TNNI3K, TMEM18, HNF4G, GNAT2, SLC39A8, ZC3H4, CADM2, GIPR, CELF1, SBK1, MC4R, MRAS, LINGO2, BDNF, ELAVL2, FBXL17, FHIT, GNPDA2, RASA2, PACSIN1, ADCY9, PTBP2, BLTP3A, STXBP6
